Paper: PMC5706584
Gene lists read by software from the paper's tables and supplementary files (Rummagene). Names were converted to human gene symbols, whatever the organism studied; row order is not kept.

Column: JCMM-21-3761.nxml--Target_gene
Caption: nuclease‐free water and the concentration and purity of isolated RNA was determined using Nanodrop **2**  Primers used in real‐time polymerase chain reactionSeipinReverseα‐synucleinTHDATGRP94GRP78/BipATF4CHOPGAPDH
Genes (6): HSP90B1, ATF4, DDIT3, TH, GAPDH, SLC6A3
